Source: Rummagene, which extracts columns of genes from supplementary tables. Genes are given as human symbols even where the study used another organism, and not in the table's order.

Genes (7): DRD1, DRD2, FOXA2, GSX2, PPP1R1B, TH, TUBB3
Column: mmc1.pdf-0-Antigen

Paper: PMC10873721
